Paper: PMC8140095
Source: Rummagene, which extracts columns of genes from supplementary tables. Genes are given as human symbols even where the study used another organism, and not in the table's order.

Column: 41419_2021_3798_MOESM1_ESM.xlsx-Protein-Gene_Symbol
Caption: silver staining (Fig. 4a) and mass spectrometry (MS) which were listed in additional file **S1**  S1
Genes (167): HNRNPK, SACK1H, KRT6B, LIMA1, HNRNPA0, RBM28, NOP56, KRT18, WDR36, XRN2, PKP2, WDR75, UTP14A, TBL3, WDR43, CORO1C, DHX15, KRT10, ELAVL1, WDR3, FN1, CAPZA1, CLTC, RBMXL1, SMARCA5, RBM15, HNRNPA1, BAIAP2, GTPBP4, MATR3, HNRNPA2B1, SHROOM3, SFPQ, HNRNPU, FUS, CCAR2, PUM3, GNB1, RBM19, NUP98, U2AF2, NOC2L, PLEC, HSPA1A, MOV10, KRT2, PABPC1, UPF2, IGF2BP2, MYH9, GNL3, SAFB2, KNOP1, NAT10, C3, THOC2, ZC3HAV1, DDX5, NOL11, SAFB, HSPD1, MCMBP, KRT5, SF3B3, HNRNPL, RBM14, MKI67, CEBPZ, LMNB2, HNRNPM, TOP2A, RPL6, PPAN, PKP3, JUP, NOLC1, PPP1CC, PCBP1, HSPA5, HBZ, KRTAP13-1, NUP35, RSL1D1, SMG1, NUP133, NOC3L, KRT8, HSP90AA1, RBM39, G3BP2, TOP1, SUPT16H, CHAF1B, IGF2BP3, NXF1, LMNA, DDX56, SYNCRIP, HNRNPH3, XRCC6, FTSJ3, SON, NUCLEOLIN, NUP85, SSRP1, NOP58, UTP4, ANXA2, WDR46, HSPA9, RPF2, H1-5, TSLIG1, GAPDH, NUP107, LAD1, UTP18, DDX1, KHDRBS1, DDX27, CDC5L, FBL, RPL5, KRT14, DHX9, BOP1, ACIN1, SCAF4, DDX21, DDX17, HSPA8, G3BP1, SNW1, DDX24, CORO1B, AGO2, POF1B, DSG2, UPF1, ADAR, HNRNPUL2, ACTB, TOP2B, KRT9, KRT1, PES1, PWP2, ABCF1, UTP6, CRNKL1, NOL6, MYO1B, LMNB1, DDX18, ILF3, KPNB1, DDX3X, NUP160, UBC, EFTUD2, UTP25, HNRNPA3, NOP2, ALB, RRP12, CDC40, H1-2
